Gene lists read by software from the paper's tables and supplementary files (Rummagene). Names were converted to human gene symbols, whatever the organism studied; row order is not kept.

Genes (31): OR8B8, ORM2, OSBPL5, OSCAR, OTOF, OTOS, OTUD7A, OVGP1, OVOL1, OXCT1, OXCT2, OXT, OXTR, P2RX1, P2RY2, P2RY6, P4HA3, PABPC3, PACSIN1, PADI1, PADI3, PAEP, PAK6, PANX2, PANX3, PAPPA2, PAPSS1, PAQR4, PAQR5, QRFP, TP53AIP1
Column: pone.0104158.s010.pdf-59-OR8B8

Genes (33): CHMP1A, PAQR9, PARD6A, PARP12, PARVG, PATE1, PAX1, PAX4, PAX6, PAX9, PBX4, PCBP3, PCDH12, PCDH8, PCDHA9, PCDHAC1, PCDHB12, PCDHB15, PCDHB2, PCDHGA12, PCDHGB4, PCDHGB7, PCDHGC4, PCDHGC5, PCK1, PCMT1, PCOLCE, PCP4, PCSK1, PCSK6, PDCD1, PDE10A, PDE4C
Column: pone.0104158.s010.pdf-60-PAQR8

Genes (38): CPQ, ENOX1, GINS2, PDE4DIP, PDE6A, PDE6B, PDE6H, PDE9A, PDGFRB, PDHA2, PDK4, PDPK1, PDYN, PDZD2, PDZK1, PDZRN3, PDZRN4, PELI2, PENK, PEPD, PER3, PFKM, PFKP, PGA5, PGAM2, PGC, PGF, PGK2, PGLYRP1, PGLYRP3, PHF10, PHF21B, PHKG1, PHOX2A, PI15, PI3, PIK3CD, PIK3R5
Column: pone.0104158.s010.pdf-61-PDE4C

Genes (39): BPIFA1, IPCEF1, PIP, PIP5KL1, PISD, PITPNM3, PITX1, PITX3, PKD2L1, PKDREJ, PKLR, PKMYT1, PLA2G12B, PLA2G2A, PLA2G2D, PLA2G2E, PLA2G2F, PLA2G3, PLA2G4E, PLA2G7, PLA2R1, PLAT, PLAU, PLCD1, PLCE1, PLCG2, PLCL1, PLCZ1, PLD5, PLEK2, PLEKHA6, PLEKHB1, PLEKHO1, PLEKHO2, PLGLB2, PLK1, PLOD3, PLTP, TINCR
Column: pone.0104158.s010.pdf-62-PIK3R5

Genes (35): PLPP7, PLXNA4, PLXNB1, PLXND1, PMAIP1, PMP22, PNLIP, PNLIPRP1, PNLIPRP2, PNMA1, PNMA2, PNMT, PNOC, PODN, PODXL2, POLR3E, POMC, POU2F3, POU3F1, POU3F3, POU4F1, POU4F2, PPBP, PPEF2, PPIE, PPM1F, PPM1M, PPP1R16B, PPP1R2, PPP1R9A, PPP2R2C, PPP2R3A, PPP3R2, PPT2, PRAC1
Column: pone.0104158.s010.pdf-63-PLXDC1

Genes (34): CAVIN3, PRAMEF2, PRB2, PRB4, PRDM11, PRDM14, PRDM16, PRDM2, PRF1, PRG2, PRH1, PRH2, PRKACG, PRKAR1B, PRKAR2B, PRKCB, PRKCH, PRKD1, PRKG1, PRKG2, PRND, PROC, PROCA1, PROCR, PROK2, PROKR1, PROM1, PROP1, PROZ, PRPH, PRPS1L1, PRR3, PRR5, PRRT2
Column: pone.0104158.s010.pdf-64-PRAME

Genes (35): HACD1, PRSS16, PRSS2, PRSS23, PRSS8, PRTN3, PSCA, PSD, PSG1, PSG2, PSG3, PSG4, PSG5, PSG6, PSG9, PSMB8, PSTPIP1, PTGDR, PTGDS, PTGER2, PTGES, PTGFRN, PTGS2, PTH, PTH2R, PTK7, PTP4A3, PTPN20, PTPN6, PTPRD, PTPRE, PTPRN, PTPRN2, PTPRO, PTPRS
Column: pone.0104158.s010.pdf-65-PRSS1

Genes (31): IFT22, IGDCC3, PVALB, PVR, PXDN, PYCARD, PYCR1, PYGO1, QPCT, QSOX1, QTRT1, R3HDML, RAB11FIP4, RAB22A, RAB24, RAB25, RAB31, RAB34, RAB36, RAB37, RAB3D, RAB4A, RAB5C, RAC2, RAD54L, RAD9B, RAG1, RALBP1, RALGPS1, RAMP2, RAMP3
Column: pone.0104158.s010.pdf-66-PTPRS

Genes (31): ESRP1, RASA4, RASEF, RASGRF1, RASGRF2, RASGRP2, RASGRP3, RASIP1, RASL12, RASSF1, RASSF2, RASSF5, RAX2, RB1, RBAK, RBFOX2, RBM15B, RBM4, RBP1, RBP3, RBP5, RCN3, RCVRN, RDH8, RECK, REEP2, REG1A, REG1B, REG3A, REG3G, SDR16C5
Column: pone.0104158.s010.pdf-67-RARRES2

Genes (42): MEX3B, REN, RERG, RETN, RETNLB, RFK, RFPL1, RFPL3, RGCC, RGPD5, RGR, RGS10, RGS17, RGS2, RGS7, RGS8, RGS9, RHAG, RHBDD1, RHCG, RHEB, RHO, RHOF, RHOH, RHOJ, RHOT2, RIBC2, RIMBP2, RIMS4, RIPK3, RIT2, RLBP1, RLN1, RLN2, RNASE1, RNASE2, RNASE3, RNASE6, RND2, RNF135, RNF182, TRIM13
Column: pone.0104158.s010.pdf-68-REGL

Genes (32): ADCY10, CLIP4, DSE, MUCL1, RASL10A, ROR2, RORC, RPE65, RPL39L, RPS2, RRAD, RTEL1, RTKN, RTP1, RTP3, RUNDC3A, RUNX3, RXRG, RYR2, S100A1, S100A10, S100A12, S100A3, S100A5, S100A8, S100A9, S100B, SALL3, SALL4, SARDH, SARM1, TRIM69
Column: pone.0104158.s010.pdf-69-RNF186

Genes (37): CAVIN2, IZUMO2, SBSN, SCARF2, SCG3, SCGB1D1, SCGB1D2, SCGB2A1, SCGB2A2, SCGB3A1, SCGB3A2, SCGN, SCN3B, SCN4A, SCN4B, SCN7A, SCNN1A, SCNN1G, SCRN1, SCRT2, SCTR, SCUBE1, SCUBE2, SCUBE3, SDC4, SEC14L3, SEC31B, SECTM1, SELPLG, SEMA3B, SEMA3F, SEMA4D, SEMA5A, SEMA6A, SEMA7A, SEMG2, SKAP1
Column: pone.0104158.s010.pdf-70-SBSN

Genes (39): SCG5, SELENOW, SEPTIN1, SERPINA10, SERPINA4, SERPINA6, SERPINB12, SERPINB13, SERPINB2, SERPINB3, SERPINB4, SERPINB5, SERPINB7, SERPINC1, SERPIND1, SERPINH1, SF3B6, SFN, SFRP2, SFRP4, SFRP5, SFT2D3, SFTPB, SFTPD, SGCA, SGCB, SGCD, SGCG, SGK2, SGPP2, SH2D1B, SH2D2A, SH3BGRL3, SH3BP2, SH3GL3, SH3TC1, SH3YL1, SHANK1, SHANK2
Column: pone.0104158.s010.pdf-71-SEMG2

Genes (39): PUF60, SHD, SHKBP1, SHOC2, SHOX2, SIGLEC10, SIGLEC11, SIGLEC12, SIGLEC7, SIGLEC9, SIM1, SIPA1, SIRPB1, SIRPB2, SIRPD, SIX2, SIX3, SIX6, SLA, SLC10A4, SLC11A1, SLC12A1, SLC12A4, SLC13A4, SLC14A1, SLC15A3, SLC16A14, SLC16A3, SLC16A5, SLC16A6, SLC16A8, SLC17A4, SLC17A8, SLC18A1, SLC18A2, SLC18A3, SLC1A6, SLC22A1, SLC22A11
Column: pone.0104158.s010.pdf-72-SHANK2

Genes (40): SLC22A16, SLC22A17, SLC22A3, SLC22A6, SLC24A2, SLC24A3, SLC24A5, SLC25A17, SLC25A36, SLC26A2, SLC26A3, SLC26A5, SLC26A8, SLC27A5, SLC29A1, SLC29A4, SLC2A11, SLC2A14, SLC2A2, SLC2A5, SLC2A7, SLC2A9, SLC30A8, SLC35C1, SLC35F3, SLC36A3, SLC37A1, SLC39A12, SLC39A14, SLC3A1, SLC44A5, SLC5A11, SLC5A12, SLC5A4, SLC5A7, SLC5A8, SLC67A1, SLC6A11, SLC6A15, SLC6A18
Column: pone.0104158.s010.pdf-73-SLC22A16

Genes (34): SLC6A4, SLC6A6, SLC6A7, SLC7A1, SLC7A11, SLC7A5, SLC7A9, SLC8A1, SLC8A2, SLC9A3, SLCO4A1, SLIT2, SLITRK5, SLN, SLURP1, SMAD9, SMARCAD1, SMCP, SMPD3, SMURF2, SNAI1, SNAPIN, SNCAIP, SNN, SNRPN, SNTG1, SNX20, SNX9, SOCS1, SOCS2, SOCS3, SOST, SOX1, SOX11
Column: pone.0104158.s010.pdf-74-SLC6A20

Genes (36): EPPIN, SOX14, SOX17, SOX2, SOX21, SOX30, SOX8, SP6, SP8, SPACA1, SPACA3, SPACA4, SPAG11B, SPAG17, SPAG6, SPAM1, SPARC, SPART, SPATA16, SPATA18, SPATA6, SPATS1, SPDEF, SPDYA, SPIC, SPINK1, SPINK4, SPINK7, SPINT1, SPINT2, SPO11, SPOCK1, SPOCK2, SPRR1A, SPRR1B, SUN5
Column: pone.0104158.s010.pdf-75-SOX14

Genes (39): SPRR2E, SPRR3, SPRR4, SPSB4, SRD5A2, SRI, SRMS, SSH3, SSNA1, SSPN, SST, SSTR3, ST14, ST6GAL1, ST6GAL2, ST6GALNAC2, ST6GALNAC3, ST8SIA2, ST8SIA5, STAC2, STARD6, STAT5A, STATH, STEAP1, STEAP4, STK32C, STK33, STMN2, STMN3, STMN4, STOML3, STON1, STON2, STRC, STRN3, STUB1, STXBP6, STYK1, ZNF280A
Column: pone.0104158.s010.pdf-76-SPRR2D

Genes (38): EPCAM, SULT1A3, SULT1B1, SULT1C2, SULT2A1, SULT2B1, SULT4A1, SUMO3, SURF2, SUSD1, SV2A, SYCP1, SYCP2, SYK, SYN2, SYN3, SYNGR1, SYNGR2, SYNPO2, SYNPO2L, SYT10, SYT2, SYT3, SYT5, SYT6, SYT9, TAAR5, TAAR6, TACR1, TACR2, TACSTD2, TAL1, TANK, TAS1R2, TAS2R16, TBC1D1, TBC1D21, TBXT
Column: pone.0104158.s010.pdf-77-SULT1A1

Genes (34): DYNLT5, HNF1A, TBC1D3, TBC1D3C, TBCD, TBL2, TBX10, TBX2, TBX20, TBX21, TBX4, TBX5, TBX6, TCEA2, TCERG1L, TCF20, TCF21, TCL1A, TCL1B, TCN1, TCP11, TDO2, TDRD5, TEAD4, TEKT2, TEKT3, TERT, TFAP2A, TFAP2E, TFCP2L1, TFF1, TFF2, TFF3, ZEB1
Column: pone.0104158.s010.pdf-78-TBC1D3

Genes (38): ISM2, OLAH, OPALIN, PLLP, TFR2, TGFBR1, TGFBR3, TGM5, TGM6, TH, THAP11, THBS4, THRSP, THSD1, THY1, TIAM1, TIAM2, TIMD4, TIMM13, TIMP3, TINAGL1, TJP3, TKTL2, TLE1, TLE6, TLK2, TLX3, TM4SF1, TM4SF19, TM4SF20, TM6SF1, TM7SF2, TMC2, TMC5, TMC8, TMCO5A, TMEFF1, TMEM102
Column: pone.0104158.s010.pdf-79-TFPI2

Genes (33): ANO7, PMEPA1, SLC35G2, TMEM109, TMEM119, TMEM121, TMEM125, TMEM129, TMEM25, TMEM40, TMEM51, TMEM54, TMEM71, TMEM86B, TMOD2, TMOD3, TMPRSS2, TNF, TNFAIP2, TNFRSF10A, TNFRSF10C, TNFRSF13B, TNFRSF19, TNFRSF1B, TNFRSF4, TNFRSF9, TNFSF11, TNFSF4, TNFSF9, TNIP3, TNK2, TNNI1, TNNI2
Column: pone.0104158.s010.pdf-80-TMEM106A

Genes (36): CELF3, TNNT3, TNP1, TNR, TNXB, TOLLIP, TOP1MT, TOR2A, TP73, TPBG, TPCN2, TPM2, TPM3, TPO, TPSAB1, TPSB2, TPSD1, TRAF1, TRAK1, TRAPPC1, TREM1, TREM2, TREML1, TREML2, TRH, TRHR, TRIM2, TRIM29, TRIM31, TRIM36, TRIM42, TRIM43, TRIM49, TRIM51, TRIM58, TRIM74
Column: pone.0104158.s010.pdf-81-TNNT2

Genes (33): PRSS50, SLC46A2, TRIM59, TRIM60, TRIM63, TRIM7, TRIM9, TRPA1, TRPC1, TRPC3, TRPM2, TRPM3, TRPM5, TRPM8, TRPS1, TRPV4, TRPV5, TRPV6, TSC22D1, TSGA13, TSLP, TSPAN15, TSPAN18, TSPAN2, TSPAN32, TSPAN4, TSPAN5, TSPYL5, TSSK1B, TTC4, TTLL10, TTLL6, TUB
Column: pone.0104158.s010.pdf-82-TRIM59

Genes (34): NME8, NXNL1, TUBB2B, TUBB3, TUBB6, TUBB8, TUBGCP2, TUSC3, TWIST1, TWSG1, TXNDC2, TYROBP, UBASH3A, UBD, UBE2L3, UBE2V2, UBE3B, UBE4A, UBL4B, UBQLN3, UCHL1, UCN, UCN3, UCP2, UGT1A1, UGT1A6, UGT3A1, UGT3A2, UGT8, ULBP1, ULBP2, ULBP3, ULK2, UNC45B
Column: pone.0104158.s010.pdf-83-TUBB2B

Genes (34): ALKAL1, C2orf66, CCDC80, CLPSL2, CLRN1, CXCL17, FAM180A, FERMT3, KRTDAP, LCN15, NALCN, NRN1L, PRSS55, UPB1, UPK1B, UPK3B, USH1C, USHBP1, USP29, USP4, USP6, UST, UTF1, UTS2R, VASH1, VAV1, VAV3, VAX1, VGF, VGLL2, VHL, VILL, VSTM1, VWC2
Column: pone.0104158.s010.pdf-84-UNC5CL

Genes (40): CCN4, CCN6, CFAP44, CFAP52, DAW1, DCAF4L2, NRSN1, THOC6, TIGIT, VIM, VIPR2, VLDLR, VN1R2, VSX1, VTN, VWA1, VWF, WASF3, WFDC1, WFDC10B, WFDC12, WFDC13, WFDC5, WFDC6, WFDC8, WFDC9, WFIKKN1, WIF1, WNK2, WNT10B, WNT11, WNT2, WNT7A, WNT8A, WNT8B, WRAP73, WT1, XCR1, XKR6, XYLT1
Column: pone.0104158.s010.pdf-85-VILL

Genes (32): DMKN, ZBED2, ZBTB16, ZBTB8A, ZDHHC11, ZFP2, ZFP3, ZFP41, ZIC1, ZIM2, ZKSCAN7, ZMYM2, ZMYND10, ZNF114, ZNF132, ZNF134, ZNF135, ZNF14, ZNF141, ZNF154, ZNF160, ZNF177, ZNF19, ZNF22, ZNF222, ZNF23, ZNF232, ZNF239, ZNF254, ZNF256, ZNF264, ZSCAN10
Column: pone.0104158.s010.pdf-86-ZAR1

Genes (37): TSHZ3, ZFP82, ZNF287, ZNF296, ZNF354A, ZNF354C, ZNF365, ZNF385D, ZNF423, ZNF445, ZNF454, ZNF48, ZNF496, ZNF514, ZNF536, ZNF540, ZNF541, ZNF549, ZNF560, ZNF572, ZNF574, ZNF577, ZNF597, ZNF606, ZNF610, ZNF614, ZNF625, ZNF660, ZNF667, ZNF671, ZNF677, ZNF683, ZNF7, ZNF70, ZNF80, ZSCAN18, ZSCAN31
Column: pone.0104158.s010.pdf-87-ZNF286

Genes (7): IKZF1, ZNF91, ZP4, ZPBP, ZSCAN1, ZSCAN12, ZSCAN4
Column: pone.0104158.s010.pdf-88-ZNF83

Genes (20): APP, CAMP, CEBPA, CEBPB, CIP2A, COL18A1, ESR1, HDAC1, HNF1A, IFNG, IL13, IL1B, IL5, OGA, POU2F1, PPARA, SP1, SP3, STAT3, TNF
Column: pone.0104158.s014.pdf-0-Unnamed_0
Caption: to be the most significantly enriched upstream regulator (44% or 11/25, p-value<0.05) (Figure 4E, **Table S9**)  Potential upstream regulators predicted by Ingenuity® knowledge base. Z-score was computed based on the direction change of gene expression in input dataset. Overlap p-value tests the probability of having the targets of upstream regulator in our input dataset by chance.(PDF)  Click here for additional data file

Genes (54): ADRA2B, ALDH1A3, APCDD1, CD160, CD8A, CDKN1C, CFTR, CHST4, CYB5R2, CYGB, DOK1, DYNLT5, ESPN, FGL2, GALNT14, GNA14, GSTP1, HCLS1, HCN2, HGFAC, KRTCAP3, LDHB, LEP, LRRC3, LTK, MASP1, MYO10, NR1H3, PALM2AKAP2, PBX4, PODN, PTGS2, RAB31, RBP1, RNF135, SH3YL1, SLC16A5, SLC22A1, SLC25A36, SOCS2, SOX8, SPART, SPATA18, SPINT2, SRD5A2, ST6GAL1, TACSTD2, TAMALIN, TMEM125, TNFAIP2, TSPYL5, TUBB6, ULK2, WNT11
Column: pone.0104158.s012.pdf-0-Unnamed_1
Caption: tumors and adjacent non-tumorous tissues (Figure 4A). About 17% of these genes (536/3185 genes, **Table S7**)  536 genes with aberrant methylation and associated change of expression. (PDF)  Click here for additional data file

Genes (60): ABR, AEBP1, ALOX5, ALPL, APOA5, BASP1, BMP6, BMPER, BRSK2, BTBD6, CBS, CFH, CH25H, COX7A1, CSF3R, CTBP2, CXCL6, EFEMP1, EGR2, ENG, EOMES, ESR1, FES, FEZ1, FYN, GFOD1, GFPT2, GIMAP5, HAND2, HCN4, HEXIM1, HOXA4, ID4, IGFALS, ITGA9, KCNJ10, LAG3, LGALS3BP, LRAT, PLAT, PRKAR2B, RAC2, RASGRP2, RASSF2, RCN3, RECK, RRAD, SFRP5, SGCB, SLC7A5, SNAI1, SYT9, TGFBR3, TMEM25, TNK2, TSLP, UGT3A1, VSX1, WASF3, ZBTB16
Column: pone.0104158.s012.pdf-1-TCF21

Genes (60): AKAP12, B3GAT1, C1QB, C1QC, C1QTNF1, CAVIN2, CCND1, CDA, CEACAM6, COL6A2, CYBRD1, DUSP2, EFNB3, EGR3, EPHA2, FAM107B, FCN1, FLRT2, FOXF1, GRAMD2B, HAVCR2, HBG1, HLF, KCNQ1, KCNS3, KLF2, KLF4, KRT7, LHX2, LILRA3, LILRB5, MARCO, MFAP4, MNDA, NME4, NOL4, OAT, OLFM1, OXT, P3H2, PELI2, PROK2, PRSS8, RASSF5, RGS2, S100A12, S100A8, SEMA6A, SOCS3, TDO2, TFPI2, THRSP, TMEM106A, TMEM121, TMEM51, TMPRSS2, TNFRSF1B, TREML1, TRPV4, WFDC1
Column: pone.0104158.s012.pdf-2-METRN

Genes (59): ABLIM3, ACMSD, AGXT, AKR7L, AQP7, AZGP1, C1QA, CASP1, CBFA2T3, CCL4, CLEC4E, CLEC4G, CMKLR2, CNGA1, CRISPLD2, CYP1A2, DBH, DEFA3, DES, DIRAS3, DPYS, EFCC1, FCN2, GABRP, GJB2, GNMT, GPLD1, GRM8, GZMA, GZMH, HCAR3, HK3, IGF2, IGLL1, IL10, IL10RA, LIFR, LILRB3, MLN, MX2, NDN, OSBPL5, OVGP1, PRG2, PROM1, PTGDS, PVALB, SACK1F, SCGB3A1, SFTPD, SGCA, SIGLEC11, SLC18A1, TCN1, TFF2, TIMD4, TMEM71, TMEM86B, TRPM8
Column: pone.0104158.s012.pdf-3-CTSG

Genes (60): A1BG, AHSG, ALPP, APOB, APOC3, AQP12A, ARHGDIB, ATAD3C, BDH2, CA5A, CD48, CD79B, CD86, CFB, CLDN10, COLEC10, CTRC, CYP3A43, CYP8B1, EFS, F12, F2, FCGR3A, FGL1, GMFG, GPT, GUCY1A1, GZMK, HMGCS2, ITIH1, KCNAB1, KCNJ15, KCNK17, LAMC3, LILRB2, LY86, MBL2, MS4A6A, NKG7, NR4A1, NTF3, ORM2, PDK4, PLA2G12B, PLCG2, PMP22, PPBP, RAMP3, RARRES2, RBP5, SARDH, SDC4, SERPINA10, SLC27A5, SLC2A2, SLCO4A1, SULT2A1, TNXB, VTN, ZDHHC11
Column: pone.0104158.s012.pdf-4-GDF2

Genes (60): ABCG5, ACP5, ACY1, AKR1B1, AMBP, ANPEP, ATP1A1, CCL16, CDKN2B, CELSR3, COL7A1, COL8A2, CSF1R, CXCL12, CYP2E1, EDN2, EFNB2, ENOSF1, EPB41L1, EVC2, F7, FCGR3B, FGFR1, FMO3, FOXD2, FXYD2, GIMAP7, GPR160, H2AC8, ISLR, ITGAD, ITIH3, KANK4, LCP2, LDB2, LGALS3, LIPC, LRP3, MSC, MSX1, NETO2, NGFR, NPDC1, NR0B2, PCOLCE, PCSK6, PER3, PROC, PROZ, PRUNE2, RAB22A, RASL12, S100A9, SERPINA6, SERPIND1, SF3B6, SLC39A14, TFR2, TYROBP, UPB1
Column: pone.0104158.s012.pdf-5-HSD17B2

Genes (59): ACSS1, ACTG1, APH1B, BAK1, BCAR3, BTG3, CBR3, CD34, CDCA7, CLEC14A, COG2, CTHRC1, CTSV, DDAH2, DHDDS, DLK1, DNAJB6, EEF1A2, EIF5A2, EMILIN2, FLNC, GPX7, H2AC25, H2AC6, HES6, HLA-G, IGF2BP1, IMPDH1, MSTO1, MYO5A, NFE2L3, NINJ2, PAPSS1, PARP12, PDGFRB, PFKP, PITX1, PNMA1, PPP1R2, PRR3, PXYLP1, RAB11FIP4, RAB5C, RPL39L, SCGN, SPARC, STEAP1, STXBP6, TBL2, TERT, THBS4, THY1, TMEM119, TPM2, TUBB2B, UCHL1, ZNF232, ZNF514, ZNF606
Column: pone.0104158.s012.pdf-6-HOXA13

Genes (59): ACOT8, ACTN2, AKR1B10, AP3M2, ARHGEF18, ARID3A, ATP5MF, BCAT1, BLVRA, C1QL1, CAVIN3, CCL20, CCNF, CDH13, CGREF1, CHAF1B, CNNM1, COMP, COX4I2, CPQ, CST1, DCAF4L2, DDX49, DYNC1I1, ESM1, FZD6, GLS, GPD1L, HLA-A, HOXA5, HOXD1, HSDL1, IGF2BP2, LOX, LPL, MALL, MAPK13, MIF, NES, NOTCH3, OLFML2A, PDPK1, PDZK1, PI3, PLK1, PPM1M, RAD54L, RBM15B, RBM4, REG1A, RHEB, RNASE1, SLC7A1, TOP1MT, TSPAN5, TTC4, TUBB3, UBE2L3, ZSCAN31
Column: pone.0104158.s012.pdf-7-RALBP1

Genes (54): ACTG2, AHCTF1, AQP10, AQP8, ATP6V1E2, BTBD3, CAD, CARD10, CEACAM1, CLDN15, CMTM8, COL15A1, CYP17A1, DAPK2, DEGS1, FBLN1, FGF21, GCNT3, GPNMB, GPX1, ISG20L2, JMJD4, LGALS4, MMP9, MTMR11, MYH4, NCSTN, NDUFA8, NUP50, PAQR9, PGC, PLCE1, PLOD3, PRND, PTGFRN, RAB4A, RASGRP3, RPS2, S100A10, SERPINH1, SFN, SLC22A11, SLC26A3, SLC2A5, SPINK1, SRI, TMC5, TNFRSF4, TPM3, UBD, VHL, VWF, ZNF572, ZNF7
Column: pone.0104158.s012.pdf-8-REG3A

Genes (11): CYB5R2, CYP11B1, GSTP1, PKDREJ, SH3YL1, SPDYA, SPINT2, SPRR3, TSPYL5, TUBB6, ZNF154
Column: pone.0104158.s006.pdf-0-Unnamed_0
Caption: primers, paired primers and annealing temperature used in the PCR step are listed in **Table S1**  Primers used in pyrosequencing. (PDF)  Click here for additional data file

Genes (61): ABO, ACTN2, ADAM19, AHCTF1, ALOX5, ALX4, AMIGO2, AMPH, ANKRD7, ASNS, ASZ1, ATP6V0A4, ATP8A2, BCL9L, BPIFA3, BPIFB1, BTNL9, CA4, CALN1, CAV3, CCL7, CCNJ, CD22, CD300LF, CD79B, CDCA7, CDH17, CDSN, CELF6, CHD5, CLEC4F, CNGA3, CNIH3, CNRIP1, COLEC10, CPT1A, CPT1C, CRIP2, CST2, CST4, DBH, DBN1, DEFA5, EMILIN2, FES, FYN, GPX7, IGF2BP1, MYO10, NPAP1, NRSN2, PNMA1, PPM1M, PPP1R36, PRELID3A, RAD54L, RASSF5, TBL2, TERT, TYROBP, ZNF232
Column: pone.0104158.s008.pdf-0-SYMBOL
Caption: 170 CpG probes exhibited differential gene expression between the tumors and adjacent non-tumorous tissues (**Table S3**)  170 differentially methylated CpG loci that were selected in Consensus Hierarchical Clustering with feature selection. 20 out of 170 genes have differential expression between tumor and adjacent non-tumorous tissues.(PDF)  Click here for additional data file

Genes (60): DNAH17, ELAVL4, EPB41L3, ETV7, EYA4, FAM89A, FBLIM1, FHOD1, FOXB1, FOXD1, FOXI1, FOXL2, GADL1, GALR1, GARIN6, GATA5, GBX2, GPR148, GPR150, GPR6, GRIP1, GRM6, GZMB, H3C12, HPCA, IFNL1, IRX4, KALRN, KCNG1, KCNQ1, KRT36, KRT5, KRT75, KRT78, KRT84, LAMA1, LRRN2, MAP4K1, MBOAT2, MGAM, MKX, MNX1, MYO3A, MYOCD, MYOD1, NEFM, NEUROG1, NFASC, NLRP2, NOTCH4, OR2V2, OXCT1, PCDHAC1, PRKCB, PRRT2, PTGDR, PXDN, RALGPS1, RIMS4, SERPINB3
Column: pone.0104158.s008.pdf-1-DLGAP1

Genes (26): ALKAL1, CCN4, KRTDAP, SIGLEC12, SLC35F3, SLC36A3, SOX17, SPOCK2, ST8SIA2, SYN2, TDRD5, TEAD4, TFF3, TNFSF9, TNNT3, TRH, TRIM58, TRPV4, TUBB2B, TWIST1, USP4, VAV3, VIPR2, VWA1, VWC2, WFDC8
Column: pone.0104158.s008.pdf-2-SH3GL3

Paper: PMC4122406 (part 2 of 2)
